Paper: PMC12334387
Gene lists read by software from the paper's tables and supplementary files (Rummagene). Names were converted to human gene symbols, whatever the organism studied; row order is not kept.

Column: 18_2025_5790_MOESM8_ESM.docx-0-Supplemental_Tables_Supplemental_Table_S1_Primer_sequences
Genes (23): SDHC, PPARA, ATP5F1A, PPARD, IDH1, GAPDH, SDHB, LDHA, CS, SDHA, OGDH, PFKM, NRF1, ATP5F1C, CPT1A, SDHD, HK1, PDP1, ATP5F1B, ESRRA, ATP5F1D, IDH2, HK2
